Paper: PMC7648270
Gene lists read by software from the paper's tables and supplementary files (Rummagene). Names were converted to human gene symbols, whatever the organism studied; row order is not kept.

Column: 12894_2020_Article_751.nxml--Gene_Name
Caption: proliferation and adhesion, as well as three proteins involved in the immune response (Table **4**)  Non-disease-apparent Hunner’s IC biopsies compared to non-disease-apparent Non-Hunner’s IC biopsiesHLA-BCYBBCTSZALDH4A1PYGLHIBADHBLVRAPLCD1ALDH6A1FAHD1MAOAMTHFD1RALAPFN2GNAI1CTNNB1
Genes (23): STT3B EPX HLA-B PRG3 COL4A6 COL3A1 PSMD7 TXNDC5 CTNND1 CTNNA1 PTPRC PRG2 LMAN1 STT3A RRBP1 COL12A1 SSR4 SSR3 DNAJB11 RNASE3 MRC1 LMAN2 HLA-DPB1

Column: 12894_2020_Article_751.nxml--Gene_name
Genes (16): BLVRA ALDH6A1 MTHFD1 PLCD1 CTNNB1 CTSZ RALA PYGL HLA-B GNAI1 MAOA PFN2 ALDH4A1 HIBADH CYBB FAHD1
